Paper: PMC9276747
Source: Rummagene, which extracts columns of genes from supplementary tables. Genes are given as human symbols even where the study used another organism, and not in the table's order.

Column: 41597_2022_1508_MOESM3_ESM.xlsx-SCZ_genes-Supplementary_Table_3_List_of_NDD_risk_genes_whose_fragility_profile_is_analyzed_in_Fig_7_and_8
Caption: increased risk for either SCZ or ASD by parsing the Supplementary Data in ref. **3**  Supplementary Table 3
Genes (746): AAGAB ABCB9 ABCC10 ABCC5 ABHD14A-ACY1 ACD ACE ACHE ACTBL2 ACTR10 ACVR2A ACYP2 ADAMTSL3 ADGRB1 ADGRB3 ADIPOR2 ADO ADRA1A ADSL AGAP1 AGBL4 AHCY AK1 AKIRIN1 ALG10B ALG8 ALMS1 AMBRA1 ANGPTL2 ANK2 ANK3 ANKRD18A ANKRD36C ANKRD39 ANKRD66 ANKS1B ANKS6 ANTXR2 APAF1 ARC ARFGAP2 ARHGAP40 ARID5B ARK2N ARL14EP ARL6IP4 ARRDC1 ARRDC3 ASAH1 ASTN1 ATF4 ATG2A ATP2A2 ATP2B2 ATP6V1C1 ATP8B2 ATPAF2 ATXN7 B3GAT1 B9D1 BABAM2 BACH2 BAG5 BCL6B BCO2 BDNF BEND6 BHLHE22 BNC1 BPNT2 BRD1 BRD8 BRINP1 BTBD16 BTRC BUB1B C12orf76 C2orf80 CA11 CABP1 CACNA1A CACNA1C CACNA1G CACNA1I CACNA1S CACNB2 CALD1 CALHM1 CAMKK2 CAPN3 CARMIL2 CATSPERZ CBLN1 CBX6 CCAR1 CCDC14 CCDC15 CCDC24 CCDC62 CCDC85B CCDC85C CCDC92 CCN6 CCNH CCR1 CCSER1 CDC42BPB CDK14 CDK2AP1 CDK5R1 CENPM CEP128 CEP170 CETN3 CFAP251 CFAP57 CFAP74 CHEK2 CHST1 CIAO1 CILP2 CIT CKB CLCN3 CMTM2 CNIH3 CNTN2 CNTROB COA8 COG8 COL6A6 COL8A2 COQ5 COX6A1 COX7A1 CPD CPEB1 CPNE4 CPNE8 CREBRF CRHR1 CROT CSTPP1 CTCF CTDP1 CTNNA1 CTSK CUL9 CXXC5 CYCS CYLD CYP2U1 CYRIB DAZL DCLK3 DCP1B DDB2 DDOST DDX59 DENND4B DESI1 DGKH DGKZ DGUOK DHRS7 DHX35 DIABLO DIRAS1 DNAAF11 DNAAF8 DNAH1 DNAH7 DNAJC15 DNAJC18 DNAJC27 DOC2A DOT1L DPF1 DPYD DPYSL3 DPYSL5 DRC10 DST DVL2 DYNC1LI2 DYNLRB1 DYTN EFCAB10 EGR4 EHD1 EID1 EIF4E3 EIF4G3 EIF5 ELAC2 ELAVL4 ELL ELOVL3 EMCN EML6 EMX1 EPHA10 EPHA5 EPHB2 EPSTI1 ERBB2 ERCC3 ERI1 ERRFI1 ESAM EXT1 FAM120A FAM135B FBXL17 FBXL2 FBXO16 FBXO41 FEZ2 FGFBP3 FHOD1 FIBP FKBP2 FMN1 FMN2 FOXI1 FOXO3 FOXP1 FRMD5 FTCDNL1 FUCA1 FURIN GABBR2 GABRA1 GABRA5 GABRB1 GADD45GIP1 GALNT10 GALNT13 GANC GARIN6 GATAD2A GATAD2B GDAP2 GGT1 GIT2 GLB1L2 GLB1L3 GLG1 GLIS2 GLYCTK GMIP GNB2 GOLGA4 GPR153 GRAP2 GREM2 GRIA1 GRIN2A GTPBP2 HACD1 HAPLN3 HAUS5 HCN1 HECW2 HEPACAM HHIPL1 HIP1R HNRNPA0 HOMER1 HPS1 HS6ST3 HSBP1L1 HTR1E HTR4 HTR5A IBTK IDH1 IDUA IFNGR2 IFT81 IGSF9B IL11RA IL17REL INKA2 INPP4B INPP5D INTS1 IQCK IREB2 ITCH ITGAE ITM2B ITPRIP IZUMO1 JAM3 JAZF1 JKAMP JMJD1C KALRN KANSL1 KATNB1 KCNA10 KCNB1 KCNH3 KCNIP1 KCNIP2 KCNJ3 KCNJ9 KCNMB4 KCNN3 KCNQ5 KCNS1 KCNT1 KCNT2 KDF1 KDM4A KHK KIAA0586 KIAA1143 KIF15 KIF21B KIF22 KIF2A KLC1 KLF10 KLF13 KLF16 KLF6 KLHDC3 KLHL32 KMT2A KRTAP5-11 LAPTM5 LCN1 LDB1 LINGO1 LMAN1L LMF2 LMNB1 LOC102724197 LONRF1 LRP1 LRP12 LRP4 LRRC37A LRRC4 LRRC73 LRRTM2 LY6D LYNX1 MACROD2 MAD1L1 MAFK MAJIN MAMSTR MAP2K4 MAP3K9 MAPK12 MAPK8IP1 MAPKAP1 MAPT MARK2 MARK3 MATN4 MBD5 MDGA2 MDK ME1 MEA1 MED27 MED30 MED8 METTL21A MGRN1 MINDY1 MOCS1 MOV10 MRC1 MRFAP1L1 MRPL33 MRPL47 MRPL58 MRPS30 MRTFA MSH6 MST1R MTF1 MTFP1 MTRFR MUC5AC MUS81 MYH13 MYO16 MYO1D MYO1E MYO5C MYOT MZF1 NAA38 NAA40 NAB2 NACA NADK NAGA NCAN NCAPH2 NCDN NDFIP2 NDRG4 NDST3 NDUFA13 NEK1 NEU2 NEUROD2 NFASC NFE2L1 NFIL3 NFX1 NGEF NIP7 NISCH NKAIN2 NMRK1 NOVA1 NPAS3 NPEPL1 NPHP3 NPTX1 NRDE2 NRG3 NRGN NRIP1 NRP1 NSD3 NSUN6 NUDCD1 NUP85 OGFOD2 OLFM3 OPCML OR10D3 OR9Q1 ORC4 OSBPL3 OTOA OTOG PACSIN2 PAH PAIP2 PARD3 PARD6A PARK7 PARN PARP1 PARP8 PAXIP1 PBRM1 PBX1 PCDH7 PCDH8 PCDH9 PCDHA5 PCGF5 PCSK1 PDF PDIA3 PDZRN4 PEX5L PHETA2 PHF3 PHKG1 PIGZ PIK3R4 PIM3 PITPNM2 PJA2 PKP4 PLCB2 PLCG1 PLCL2 PLEKHA2 PLEKHM1 PLK5 PLXNA4 PNMT POLE POLR1D POM121 POU6F2 PPDPF PPM1F PPM1L PPP1CB PPP1R16B PPP1R1A PPP1R1B PPP2R3A PRKAB1 PRKD1 PROX1 PRPSAP2 PRSS35 PRXL2B PSEN1 PSMB2 PSMD6 PSMD9 PSME4 PSTPIP1 PTCRA PTGIS PTK2B PTPRF PTPRR PTPRT PTPRU PYDC2 QPCT QTMAN RAB11FIP5 RAB27B RAB28 RABGAP1L RAD23A RAD51C RAI1 RAMP1 RANGAP1 RARB RASAL2 RASGRP4 RAVER2 RBBP5 RBFA RBKS RBM26 RCOR1 RCOR2 RELT REPS1 RERE RETREG1 REXO1 RGPD4 RGS6 RGS7BP RILPL2 RNF144A RNF220 ROPN1 RORA RPA1 RPGRIP1L RPL37A RPS6KC1 RPTOR RRP36 RTKN2 RTL1 RTN1 RTN4R RTN4RL2 RTP2 RUNX1T1 SACK1F SAMD3 SATB1 SATB2 SBNO1 SCAMP4 SCARB1 SCG3 SCN1A SCN4A SEC13 SEC14L2 SEC16B SERF1A SERGEF SERPINB6 SERPINI1 SFXN5 SGCD SH2D4B SH3GL3 SHB SHISA4 SHISA9 SHLD2 SHPRH SIAE SIPA1L1 SIPA1L3 SKI SKOR1 SLC10A4 SLC12A2 SLC16A10 SLC17A8 SLC25A12 SLC32A1 SLC35E2B SLC43A1 SLC66A3 SLC6A11 SLC6A9 SLC7A10 SLC7A2 SLC8A1 SLCO4A1 SLF1 SLK SLURP1 SMDT1 SMIM12 SMIM2 SNAPIN SNCA SND1 SNORC SNTB2 SNX32 SORCS3 SOSTDC1 SOX5 SPAG11B SPATA31H1 SPATS2 SPATS2L SPCS3 SPECC1 SPINDOC SPOCK2 SPPL3 SPTBN1 SRPK2 SSBP2 SSRP1 STAM2 STARD3 STARD9 STAT6 STMN4 STRN SUN2 SYN3 SYNCRIP SYNE1 SZT2 TANK TAOK3 TARBP1 TBC1D19 TBC1D5 TBR1 TCAP TCF4 TCTN3 TEKT2 TEX14 TFAP2E TFDP1 THAP11 THRB THUMPD2 TIMM17A TINAGL1 TIPE3 TJAP1 TLCD2 TLN2 TMEM120B TMEM127 TMEM161A TMEM200B TMEM232 TMEM52 TMEM53 TNFAIP8 TOPBP1 TOX TPPP3 TRAPPC1 TRDN TRIM35 TRIM54 TRIP6 TRMT61A TRPC4 TRPM7 TSHZ3 TSNARE1 TSPAN16 TSPAN18 TSPAN3 TTBK2 TWF2 TWSG1 TXN TXNL4A TYW1 UBALD1 UBE2Z UBE3D UBR1 UNC79 USH1C USP13 USP31 USP42 UTP4 VLDLR VRK2 VSIG2 WARS1 WDR6 WWP2 XPO5 XRCC3 XRCC6 YJEFN3 YPEL1 YRDC YTHDF2 ZBTB14 ZBTB7B ZC3H7B ZCCHC14 ZDHHC2 ZDHHC8 ZEB2 ZER1 ZFYVE21 ZMAT2 ZMYM1 ZMYND11 ZNF215 ZNF264 ZNF341 ZNF354C ZNF365 ZNF395 ZNF518B ZNF580 ZNRF3 ZSCAN1

Column: 41597_2022_1508_MOESM3_ESM.xlsx-SCZ_genes-Unnamed_1
Caption: increased risk for either SCZ or ASD by parsing the Supplementary Data in ref. **3**  Supplementary Table 3
Genes (615): AASDHPPT ABCB9 ABHD1 ABHD5 ACSM3 ACTR1A ACVR2B ACYP2 ADAMTSL4 ADCY3 ADSL AFF3 AGBL5 AGO4 AGRP AKAP6 ALDH7A1 ALG10B AMBRA1 AMOTL2 ANAPC16 ANK3 ANKRD36C ANKRD44 ANKS6 AP3B1 ARAP3 ARHGAP40 ARID1A ARID5B ARL17A ARL3 ARNT ARTN AS3MT ASAP1 ASTN1 ATF1 ATF7 ATG13 ATOSA ATP2A2 ATP5MC1 ATP6V0A2 ATP6V0B ATP6V0D1 ATP6V1G3 ATPAF2 AVL9 B3GALNT1 BABAM2 BACH2 BAD BBX BCL11A BCL7A BDP1 BMERB1 BNIPL BORCS8-MEF2B BRINP2 BTBD7 C11orf24 C12orf76 C16orf96 C19orf33 CACNA1C CACNA1S CACNB2 CADPS CAMK2B CAND2 CAPN2 CARMIL2 CATSPERZ CBLB CCDC122 CCDC171 CCDC190 CCDC3 CCDC59 CD46 CDC123 CDC25B CDC25C CDC42BPA CDH7 CDIP1 CELF2 CENPL CEP15 CEP170 CES4A CFAP57 CFAP74 CGB2 CHMP4B CHMP6 CHST2 CISD2 CITED2 CKAP5 CLEC18B CLIP1 CNNM2 CNOT1 CNOT4 COA8 CPT2 CR1 CRHR1 CRTAM CRY2 CSDC2 CSK CSNK1A1L CTDP1 CTIF CTSC CUEDC2 CUX2 CYGB CYP17A1 CYRIB CYTH3 DAAM1 DAZL DBF4 DCAF16 DCAKD DCC DCLK3 DCP1B DDHD2 DENND2A DEPDC1 DGKZ DIP2B DIP2C DISC1 DLGAP1 DLX1 DLX2 DNAJB5 DNAJC15 DNAJC27 DNASE1L3 DNER DNMT3A DNMT3B DPY19L1 DPYSL2 DSCAML1 DST DSTYK DUSP10 EBAG9 EDEM2 EEA1 EED EFHD1 EGR2 EHBP1 EIF4G3 EIF5 ELAPOR2 EMB EMX1 ENAH ENDOG ENTREP1 EPCAM EPM2AIP1 EPSTI1 ERBB4 ERLIN1 ESRRA EXT1 FAHD2B FAM110B FAM120AOS FAM135B FAM168A FAM184B FAM221A FAM222A FANCD2 FBXL20 FBXO16 FBXO41 FBXW10 FCGR1A FES FGF18 FGFR1 FMN2 FPGS FURIN FXR1 G3BP1 GABBR2 GAL3ST3 GALNT14 GALNT9 GALT GAS7 GATAD2B GFRA2 GIT2 GLB1L2 GLG1 GLTP GNA13 GNAS GNB4 GOSR1 GOT2 GPD1 GPM6A GPR137C GPRC5B GRAMD2B GRAP2 GRIA1 GSDMA GSDME GSTK1 GSTO1 GSX2 GTF2A1 H1-10 HADHB HAPLN4 HARBI1 HAUS4 HCN1 HECW2 HEG1 HEXIM1 HEYL HIC1 HIC2 HNRNPK HPSE2 HSD17B6 HTR7 IFT172 IFT81 IGSF9B IL20RB ING5 INPP4B INTS1 IP6K1 ITGB5 ITPKB ITSN1 IVD KCNAB3 KCNC1 KCND3 KCNIP2 KCNJ9 KCNQ3 KCNS1 KCTD10 KCTD13 KCTD19 KDM4A KDM4C KDM7A KIAA0040 KIAA0586 KIF17 KLC1 KLHL20 KLHL21 KLHL32 KSR2 L3MBTL3 LARP4 LDB1 LEPR LGALS3BP LHFPL3 LMAN1L LPIN2 LRATD1 LRP4 LRP8 LRRC36 LRRC59 LSM5 LYAR MACF1 MAD1L1 MAGI2 MAP3K11 MAP4K3 MAP7D1 MAPDA MAPK1 MAPK10 MAPRE3 MAPT MATN4 MAU2 MAZ MCM9 MDH1B MED28 MEF2C MEP1B MIPEP MLXIP MMAB MMP16 MOB4 MOV10 MOV10L1 MRPL58 MRTFA MSL2 MSR1 MTERF2 MTG2 MTUS2 MUC6 MUSTN1 MVK MYL10 MYO18A MYOD1 NAGA NAT8 NCAPH NCK1 NDRG4 NDST3 NEFH NEK1 NFAM1 NFATC3 NFIL3 NFX1 NKAIN1 NMB NOD2 NOLC1 NOMO1 NOTO NPAS3 NPEPL1 NPEPPS NPHP3 NRCAM NRP1 NRXN2 NRXN3 NSD3 NUDCD3 NUP210 NUS1 OGA OGFOD2 OPRD1 ORC5 OSBP2 OSBPL7 OTOG PACSIN3 PANK1 PAPOLG PAQR9 PARP6 PBRM1 PCCB PCDHA1 PCDHA4 PCDHA7 PCDHA9 PCDHAC1 PCDHAC2 PCDHGC3 PCDHGC4 PCDHGC5 PCGF5 PCGF6 PCLO PCMTD1 PCSK6 PCYOX1L PDE1A PDE6B PDGFRL PDIA6 PER3 PEX10 PEX16 PGAP1 PGM3 PHETA2 PHF2 PIGG PIGV PIGZ PIK3C2A PIK3C2B PITPNM2 PLCB3 PLCH2 PLEKHO1 PLEKHO2 PLPP5 PMF1 PPARG PPIA PPIP5K1 PPM1E PPM1F PPP1CC PPP1R13B PPP1R16B PPP1R3B PPP2R3A PPP4R1 PPRC1 PRKCB PRKCZ PRMT7 PRPSAP2 PSMB10 PSMD6 PSMD9 PTCRA PTK2B PTPRC PXDNL QTMAN R3HDM2 RAB10 RAB11FIP5 RAB3IP RAB6A RABGAP1L RAD51C RAD54L2 RAF1 RALBP1 RAPGEF4 RBKS RBM28 RBPJ REN RERE RFLNA RFT1 RFWD3 RGS7BP RIMS3 RMI1 RNF213 RNF215 RPAP1 RPL23 RPL37A RPRD2 RRP7A RTN1 RUNDC1 SAMD3 SAV1 SCML4 SDCCAG8 SDK1 SEMA6C SEPTIN10 SEPTIN4 SERPING1 SETD3 SFMBT1 SFN SFXN2 SGCG SH2D5 SH3RF3 SHANK3 SHB SIPA1L1 SIPA1L3 SLC22A11 SLC29A4 SLC32A1 SLC35F1 SLC35F6 SLC35G2 SLC38A2 SLC39A3 SLC49A3 SLC4A4 SLC6A1 SLC7A6OS SLC8A1 SLTM SMG6 SNAP25 SND1 SNRPE SNTB2 SNX11 SNX19 SORBS3 SOWAHC SP9 SPATS2L SPDYE1 SPOCK1 SPPL3 SPR SPTLC1 SRPK2 SRPRB ST14 ST3GAL3 STAB1 STAC3 STAG1 STARD3 STIP1 STX16 SUFU SUGP1 SURF6 SYNGR1 SYT1 SYT16 TAB1 TAMM41 TARS2 TASOR TBC1D13 TBC1D28 TBX6 TCAIM TCF20 TCF4 TCP11L2 TECPR2 TEF TENM2 TFDP1 THAP3 THRB TLCD3B TLDC2 TM6SF2 TMEM17 TMEM200C TMEM38B TMPPE TMTC1 TNNC1 TOB2 TOM1L2 TP53BP1 TP53BP2 TRAF1 TRAF3IP2 TRAK1 TRANK1 TRIM47 TRMT9B TRPC4 TRPC4AP TSHZ3 TSPAN8 TTC17 TTC5 TTLL1 TVP23B TXNL4A TYW5 UBE2N UFM1 UNC119B URB2 USP31 USP42 UTS2B VAC14 VILL VIPAS39 VPS33A VPS37B VPS45 VSTM2B WAPL WBP1L XBP1 YKT6 YPEL2 YPEL3 ZBTB14 ZBTB48 ZBTB49 ZC2HC1C ZDHHC2 ZEB2 ZFHX3 ZMAT4 ZNF385B ZNF493 ZNF705G ZNF804A ZSCAN29

Column: 41597_2022_1508_MOESM3_ESM.xlsx-ASD_genes-Supplementary_Table_3_List_of_NDD_risk_genes_whose_fragility_profile_is_analyzed_in_Fig_7_and_8
Caption: increased risk for either SCZ or ASD by parsing the Supplementary Data in ref. **3**  Supplementary Table 3
Genes (102): ADNP ANK2 ANKRD11 AP2S1 ARID1B ASH1L ASXL3 BCL11A CACNA1E CACNA2D3 CELF4 CHD2 CHD8 CORO1A CREBBP CTNNB1 DEAF1 DIP2A DNMT3A DPYSL2 DSCAM DYNC1H1 DYRK1A EIF3G ELAVL3 FOXP1 FOXP2 GABRB2 GABRB3 GFAP GIGYF1 GNAI1 GRIA2 GRIN2B HDLBP HECTD4 IRF2BPL KCNMA1 KCNQ3 KDM5B KDM6B KIAA0232 KMT2C KMT2E KMT5B LDB1 LRRC4C MAP1A MBD5 MED13L MKX MYT1L NACC1 NCOA1 NR3C2 NRXN1 NSD1 NUP155 PAX5 PHF12 PHF2 PHF21A POGZ PPP1R9B PPP2R5D PPP5C PRR12 PTEN PTK7 RAI1 RFX3 RORB SATB1 SCN1A SCN2A SETD5 SHANK2 SHANK3 SIN3A SKI SLC6A1 SMARCC2 SPAST SRPRA STXBP1 SYNGAP1 TAOK1 TBL1XR1 TBR1 TCF20 TCF4 TCF7L2 TEK TLK2 TM9SF4 TRAF7 TRIM23 TRIP12 UBR1 VEZF1 WAC ZMYND8
